Source: Rummagene, which extracts columns of genes from supplementary tables. Genes are given as human symbols even where the study used another organism, and not in the table's order.

Genes (11): EGFR HIF1A DAO NPR1 HRAS GSTM1 GSR GUCY1B1 GUCY1A2 MAPK3 GUCY1A1
Column: 41598_2021_Article_1508.nxml--GENE_NAME
Caption: Ratio, p value and AUC (area under the ROC curve) values are mentioned Table **6**  Survival probability and reoccurrence scoreBladderIL6PIK3R1SPRY2YWHAZEndometrialCDC42EGFRERRFI1JAK2PIK3R3PLXNC1RGL3STAT3UBE2D2MelanomaTGFANon-small cell lung

Genes (16): GAB2 RGL3 CDC42 EGFR PLXNC1 JAK2 CBL PIK3R3 SPRY2 STAT3 TGFA PIK3R1 ERRFI1 IL6 UBE2D2 YWHAZ
Column: 41598_2021_Article_1508.nxml--Gene

Genes (14): RGL3 SPRY2 JAK2 CDC42 ERRFI1 IL6 PIK3R3 TGFA PLXNC1 EGFR YWHAZ STAT3 PIK3R1 UBE2D2
Column: 41598_2021_Article_1508.nxml--Cancer

Paper: PMC8586365
